Gene lists read by software from the paper's tables and supplementary files (Rummagene). Names were converted to human gene symbols, whatever the organism studied; row order is not kept.

Genes (23): ADGRE1 ALOX15 C9orf78 CLEC12A CNTNAP3 EPB42 FADS2 FCGR3A GK H1-5 IFIT3 IL5RA LPCAT2 PRKAR2B RPL9 RUNDC3A SHARPIN SLC31A2 STRADB TMEM164 TSC22D3 WLS YBX3
Column: pone.0067907.s004.docx-0-Unnamed_1
Caption: differentially expressed post-challenge at an FDR of 10%, after adjusting for age and sex (**Table S2A**)  Differentially expressed genes and metabolites at post-challenge (scaled to pre-challenge levels; post divided by pre levels). A. Differentially expressed genes at post-challenge (FDR<10%). B. Differentially expressed metabolites at post-challenge (p-value<0.05).(DOCX)  Click here for additional data file

Paper: PMC3699462
